Paper: PMC9638142
Gene lists read by software from the paper's tables and supplementary files (Rummagene). Names were converted to human gene symbols, whatever the organism studied; row order is not kept.

Column: DataSheet1.docx-1-Gene_name
Caption: Click here for additional data file
Genes (250): ABCA2 ACHE ACP3 ACTB ADCY2 ADCYAP1 ADH1B ADH1C ADRA1A ADRA1B ADRA1D ADRA2A ADRA2B ADRA2C ADRB1 ADRB2 AHR AHSA1 AKR1B1 AKR1C3 AKT1 ALOX5 APP AR ATP5F1B BAX BCL2 BCL2L1 BIRC5 CA2 CALM1 CASP1 CASP3 CASP7 CASP8 CASP9 CAV1 CCL2 CCNA2 CCNB1 CCND1 CD40LG CDK1 CDK2 CDK4 CDKN1A CDKN2A CHEK1 CHEK2 CHRM1 CHRM2 CHRM3 CHRM4 CHRM5 CHRNA2 CHRNA7 CHUK CLDN4 COA7 COL1A1 COL3A1 CRP CTRB1 CTSD CXCL10 CXCL11 CXCL2 CXCL8 CYP1A1 CYP1A2 CYP1B1 CYP3A4 DCAF5 DIO1 DPP4 DRD1 DRD2 DRD5 DUOX2 E2F1 E2F2 ECE1 EDN1 EDNRA EGF EGFR EIF6 ELK1 ERBB2 ERBB3 ESR1 ESR2 F10 F2R F3 F7 FASN FOS GABRA1 GABRA2 GABRA3 GABRA5 GABRA6 GABRE GABRG3 GJA1 GRIA2 GSK3B GSTM1 GSTM2 GSTP1 HAS2 HIF1A HK2 HMOX1 HSD3B1 HSD3B2 HSF1 HSP90AA1 HSPA5 HSPB1 HTR1A HTR1B HTR2A HTR2C HTR3A ICAM1 IFNG IGF2 IGFBP3 IKBKB IL10 IL1A IL1B IL2 IL4 IL6 INSR IRF1 ITGB3 JUN KCNH2 KCNMA1 KDR LTA4H LYZ MAOA MAOB MAP2 MAP2K4 MAPK1 MAPK10 MAPK14 MAPK8 MCL1 MDM2 MET MGAM MMP1 MMP2 MMP3 MMP9 MPO MT-ND6 MYC NCF1 NCOA1 NCOA2 NF1 NFE2L2 NFKBIA NKX3-1 NOS2 NOS3 NPEPPS NPM1 NQO1 NR1I2 NR1I3 NR3C1 NR3C2 NUF2 ODC1 OLR1 OPRD1 OPRM1 PARP1 PARP4 PCNA PCOLCE PDE3A PGR PIK3CG PIM1 PKIA PLAT PLAU PON1 POR PPARA PPARD PPARG PPP3CA PRKACA PRKCA PRKCB PRSS1 PSMD3 PSMG1 PTEN PTGER3 PTGES PTGS1 PTGS2 PTPN1 PYGM RAF1 RASA1 RASSF1 RB1 RELA RUNX1T1 RUNX2 RXRA RXRB SCN5A SELE SERPINE1 SIRT1 SLC2A4 SLC6A2 SLC6A3 SLC6A4 SLPI SOD1 SPP1 STAT1 STAT3 SULT1E1 TGFB1 THBD TIMP1 TNF TOP1 TOP2A TP53 TYR VCAM1 XDH XIAP
